Paper: PMC12681265 (part 6 of 6)
Gene lists read by software from the paper's tables and supplementary files (Rummagene). Names were converted to human gene symbols, whatever the organism studied; row order is not kept.

Column: additional_file_7_(study_overlap)_ddaf160.xlsx-Overlap_autosomes_Up_Down-Unnamed_36
Genes (1013): ABCA13, ABCA8, ABCF3, ABCG2, ABRACL, ABTB2, ACSS1, ACVR1B, ACVRL1, ADA, ADAM11, ADAM19, ADAMTS10, ADAMTS9, ADAP1, ADAR, ADCY6, ADD1, ADD2, ADGRA3, ADGRG5, ADORA2A, ADORA2B, AEBP1, AHCYL2, AHNAK, AHSA1, AIF1L, AKAP12, AKR1B1, ALDH1A1, ALG1, ALX4, AMACR, AMD1, AMIGO1, AMOTL1, ANAPC1, ANKH, ANKLE1, ANKRD17, ANKRD27, ANKRD33B, ANKRD63, ANO9, AOPEP, AP1S3, AP3B1, AP5B1, APBB2, APMAP, APOBR, APOE, APOL1, AQP1, AQP3, ARHGAP15, ARHGAP22, ARHGAP39, ARHGAP8, ARHGDIB, ARHGDIG, ARHGEF3, ARHGEF40, ARL6IP1, ARL8A, ARSB, ASAH1, ASAP2, ASB13, ASIC1, ASPNAT, ASTN2, ATP1B3, ATP8B4, ATRN, ATXN1L, ATXN7L3B, B3GNT5, B3GNT8, B4GALT5, BAG5, BAK1, BCAR1, BCAS4, BCL2, BCL2L11, BCL6B, BCL7A, BCL9L, BCR, BEGAIN, BID, BLMH, BMAL2, BMP8B, BST2, BTBD9, BTN2A2, BTN3A3, C11orf21, C1orf116, C3orf18, C3orf70, C8orf33, C8orf44-SGK3, CA7, CABLES1, CALN1, CAMK2D, CAMSAP2, CARM1, CASP4, CASP8, CAVIN1, CBX6, CCAR2, CCDC102A, CCDC112, CCDC116, CCDC169-SOHLH2, CCDC71, CCDC74A, CCDC86, CCND1, CCNE1, CCNE2, CD109, CD24, CD276, CD320, CD33, CD36, CD40, CD44, CD53, CD82, CD9, CDC14B, CDC25A, CDC42BPA, CDC42EP4, CDC50A, CDCA5, CDCA7L, CDK12, CDK2AP1, CEBPE, CECR2, CENPB, CENPO, CEP41, CEP68, CERS1, CERS6, CES3, CFH, CGN, CHDH, CHERP, CHRD, CHST10, CHST2, CHTF8, CIBAR1, CLCF1, CLCN2, CLP1, CLPTM1, CLU, CLUH, CMTM7, CNNM3, CNOT9, CNP, CNTNAP3B, COBL, COBLL1, COL18A1, COL4A2, COLEC11, COLGALT1, COMMD2, CPD, CPLANE1, CPNE1, CPNE2, CPNE8, CPPED1, CR2, CRACR2A, CRB2, CRKL, CRYBG3, CSF1, CSNK1E, CSNK2A3, CSPG4, CSPG5, CSRP2, CST3, CTDSPL, CTSF, CTSS, CTSV, CXCL8, CYB5A, CYB5D1, CYP2S1, CYP3A5, CYTH4, DCT, DCTPP1, DDX19A, DDX23, DDX28, DDX6, DEGS1, DENND1C, DENND5B, DEPP1, DERPC, DGAT2, DHRS9, DHX36, DHX37, DIAPH1, DICER1, DIXDC1, DLK1, DLL3, DLX4, DNAJB1, DNM2, DOCK7, DOHH, DOK1, DOLK, DOP1B, DSTYK, DUSP10, DUSP7, DVL3, DYNLL2, E2F4, EEF1AKMT4, EEF1AKMT4-ECE2, EEPD1, EFHD1, EFHD2, EFNA1, EFNA3, EFNB2, EGFLAM, EHHADH, EIF1AD, EIF2AK2, EIF4G1, EIF4G2, ELFN1, ELK3, EMILIN2, EMP2, ENAH, ENC1, EPHB6, EPHX1, EPPK1, EPX, ERGIC1, ERMP1, ERRFI1, ESPN, ESPNL, EVC, EVI2B, EYS, FAM13B, FAM161A, FAM168A, FAM168B, FAM171A1, FAM171A2, FAM174A, FAM178B, FAM222A, FAM47E, FAM47E-STBD1, FAM53C, FAM78A, FAR2, FARP2, FAS, FAT1, FBXL2, FBXO41, FBXO45, FGD4, FGFR1, FHAD1, FJX1, FKBP9, FMNL2, FN1, FNBP1, FOSL1, FOXL2, FOXO1, FOXO3B, FOXRED2, FSTL5, FTO, FUBP3, FUT4, G3BP1, GAA, GAL, GALNT18, GALNT6, GARNL3, GATA5, GBX2, GCDH, GDA, GDF1, GEMIN4, GEMIN5, GFM1, GGT1, GIGYF2, GJA3, GJC1, GM2A, GNB4, GOLM1, GPAM, GPAT3, GPATCH2, GPATCH8, GPR137B, GPR155, GPR157, GPR161, GPR63, GPR85, GPX8, GREB1, GRK3, GRWD1, GSTM3, GTF3C1, GTF3C4, GUCD1, H2AC13, H2AX, HBA2, HDC, HDGFL1, HELZ2, HES2, HEYL, HIC2, HIF1AN, HIVEP2, HOMER1, HOXB13, HOXC12, HOXD13, HPS3, HPS6, HS6ST1, HSD11B2, HSD3B7, HSP90AA1, HSP90AB1, HSPA8, HSPH1, HTR7, HYAL1, HYAL2, ICAM3, IER5, IFFO2, IFIT2, IFIT3, IFITM1, IFNGR2, IFT54, IGFBP4, IGFBP5, IKBKE, IKZF3, IL17RB, IL18R1, IL18RAP, IL1RAP, IL4R, IL6R, INF2, INTS5, IQCE, IQGAP2, IQSEC1, IRAG2, IRF1, IRF2BPL, IRS1, ISG20L2, ITGAM, ITGB2, ITGBL1, ITPR2, ITPRID2, ITSN1, JADE2, JARID2, JPT2, KANK1, KANK2, KAZN, KCNC4, KCNJ8, KCNN1, KCNQ4, KCNQ5, KCTD5, KDM2B, KEAP1, KHSRP, KIAA0040, KIAA2013, KIF17, KIF1A, KIF1B, KIF7, KIRREL1, KIT, KLF1, KLF13, KLF16, KLHL21, KLHL22, KPNA4, KRT10, LAMC1, LAPTM5, LARS2, LATS2, LDLRAD3, LEPR, LGALS12, LGMN, LGR4, LHX6, LIFR, LINGO1, LIPA, LIPH, LMNB2, LOC102723996, LOC102724159, LOC105375816, LOC112268458, LOXL2, LPCAT1, LRFN4, LRFN5, LRG1, LRP11, LRP4, LRRC20, LRRC58, LRRC8A, LRRC8E, LRRK2, LSG1, LSS, LTBR, LURAP1L, LUZP1, LYZ, M6PR, MAFK, MAGEF1, MAML3, MANEAL, MAP1S, MAP3K21, MAP7, MARCKS, MARS2, MARVELD1, MAT2A, MATCAP2, MATK, MBNL1, MBOAT7, MCIDAS, MCM10, MCM2, MCUB, MED13L, MELTF, MERTK, METTL13, METTL16, METTL8, MFSD2A, MGAT3, MGAT5, MIEF1, MLC1, MLLT3, MNX1, MOCS3, MPDZ, MPP3, MPZL3, MRI1, MRPL49, MRTFB, MSANTD3-TMEFF1, MSH6, MST1R, MTARC1, MUC19, MYBBP1A, MYO1F, MYO6, NACC1, NBL1, NBPF14, NBPF19, NBPF26, NBPF3, NCALD, NCBP2AS2, NCEH1, NCK2, NCKAP1L, NCOA2, NCR3LG1, NCS1, NETO2, NEU3, NFE2L3, NFILZ, NFIX, NFYA, NGEF, NIBAN2, NIBAN3, NIN, NINJ2, NINL, NKX2-2, NLN, NLRX1, NMT2, NOD1, NOMO2, NOP16, NOP2, NOTCH1, NOTCH2NLC, NOTCH2NLR, NPAS2, NPL, NPTXR, NR2F1, NR4A1, NRARP, NRIP3, NRROS, NRTN, NSD1, NTS, NTSR1, NUMBL, NUP153, NUP214, NYNRIN, OAS3, OAT, OR51B5, OR51I1, OSBP2, OSGIN1, OSMR, P2RX5, PAK1, PAM, PANK1, PAQR4, PAQR8, PARD3, PARP4, PATL1, PAX6, PBX4, PCOLCE2, PCSK9, PCYOX1, PCYT1A, PDE11A, PDE1B, PDE4A, PDIA2, PECR, PELI3, PES1, PGAM5, PGAP1, PGLYRP4, PHACTR1, PHLDA1, PHLPP1, PIERCE1, PIK3C2B, PIK3CA, PIK3CB, PIK3R1, PITX1, PKD2, PKDCC, PLA2G3, PLA2G4A, PLAU, PLBD1, PLD6, PLEK, PLEKHA1, PLEKHG6, PLEKHH2, PLEKHO2, PLK5, PLPP3, PLPPR3, PLXNA1, PLXNA2, PLXND1, PMP22, PMPCA, PNMA8A, PODXL, PODXL2, POFUT1, POFUT4, POGK, POGLUT3, POLE3, POLR1F, POLR1G, POLR2H, POMGNT2, POMK, PPID, PPIP5K2, PPM1E, PPP1R26, PPP3CA, PPRC1, PRDM9, PREX1, PREX2, PRG2, PRKCE, PRKCI, PRMT2IP, PROCR, PRPF4, PRR12, PRR16, PRR19, PRR5-ARHGAP8, PSMD11, PSMD2, PSMD5, PSME3, PTGER3, PTGS1, PTK7, PTPN22, PTPN7, PTPRF, PTPRJ, PTPRR, PTPRS, PVR, PWP2, PWWP2B, QTRT2, RAB11FIP5, RAB20, RAB29, RAB35, RAB3B, RAB3IL1, RAB5C, RALGAPA2, RALGPS2, RAP1GAP2, RASGEF1A, RASL11A, RAVER1, RAVER2, RBM12, RBM47, RBMS2, RBPMS2, RCAN3, RELB, RELT, REN, RETSAT, RFT1, RFWD3, RGS12, RGS14, RGS16, RGS19, RHBDF2, RHD, RHOB, RHOBTB1, RHOBTB2, RHPN2, RIOX1, RIPOR1, RNF125, RNF130, RNF24, RNF26, RNF4, RNPS1, RPGRIP1L, RPP25, RPS6KA4, RPUSD1, RRM2, RTKN, RTKN2, RTN4RL1, RUNX3, S100A1, S100A10, S1PR1, SAMD9L, SAPCD2, SASH1, SCAF1, SCARB2, SCRT2, SDC2, SELENBP1, SELPLG, SEMA4C, SEMA4F, SENP5, SEPHS2, SERPING1, SERTAD2, SESN1, SETD7, SEZ6L2, SF3B3, SFMBT1, SGCZ, SGK3, SH3PXD2A, SH3PXD2B, SIGMAR1, SIPA1L3, SIX1, SKP2, SLAMF6, SLBP, SLC10A4, SLC12A7, SLC18A2, SLC19A1, SLC20A1, SLC22A31, SLC23A2, SLC24A2, SLC25A22, SLC27A6, SLC29A1, SLC2A4RG, SLC30A3, SLC35A4, SLC35E4, SLC37A1, SLC39A1, SLC44A2, SLC45A3, SLC4A11, SLC4A7, SLC61A1, SLC66A2, SLC9B2, SLCO4A1, SLCO4C1, SLIT2, SMAD1, SMG7, SMG8, SMOX, SMPD4, SNN, SNX30, SOAT1, SOCS1, SOHLH2, SORBS3, SORCS1, SOSTDC1, SOX18, SOX4, SPAG16, SPATA13, SPATA22, SPATS2L, SPHK2, SPI1, SPINDOC, SPN, SPR, SPRTN, SPRY1, SPRY2, SPTLC2, SPTY2D1, SRD5A1, SRFBP1, ST3GAL1, ST3GAL2, ST8SIA4, STAC3, STBD1, STMN3, SUGCT, SULT1A1, SWAP70, SYNGR1, SYNM, SYT10, SYT3, TAMALIN, TANC1, TANGO6, TARBP1, TATDN2, TBC1D1, TBC1D13, TBC1D16, TBC1D2B, TBCC, TBX3, TCF15, TCF7L2, TCTN1, TEF, TELO2, TENT5B, TERT, TESC, TEX10, TEX14, TEX15, TEX19, TFDP1, TFRC, TGFBR1, TGFBR3, TGOLN2, THBD, THEM6, THPO, TIMM29, TLCD3A, TM4SF19, TMCO4, TMED8, TMEFF1, TMEM109, TMEM115, TMEM14A, TMEM158, TMEM248, TMEM37, TMEM41A, TMEM51, TMEM52, TMEM65, TMEM97, TMPPE, TNFRSF1A, TNFRSF21, TNFRSF8, TNFSF9, TNIK, TNK2, TNPO2, TNRC18, TNS4, TOB1, TOB2, TONSL, TOPORS, TOR3A, TOR4A, TP53I11, TP73, TPD52L2, TPM4, TPTE, TPTEP2-CSNK1E, TRABD2A, TRAF4, TRAF5, TRAPPC10, TRERF1, TRIAP1, TRIB1, TRIB2, TRIM32, TRIM34, TRIM35, TRIM47, TRMT1, TRMT61A, TRPA1, TRPV4, TSKU, TSPAN18, TSPAN32, TSPAN33, TSPAN5, TSR1, TUBA1C, TUBB3, TUBB4A, TUBB4B, TUSC2, TWIST1, TWNK, TXNDC2, TXNDC5, TYROBP, U2AF2, UBAP2L, UBASH3A, UBTD2, UBTF, UBXN7, UGGT1, ULBP2, UMPS, UNC13A, UNC93B1, UNG, UPF1, UQCC4, URB1, URB2, USH1G, USP13, USP18, USP36, USP44, UTP20, UTRN, UXS1, VAMP1, VASH2, VAV1, VAV2, VGLL4, VPS37B, VSIG10, WDFY3, WDR5, WDR53, WDR54, WDR82, WIPF1, WNK2, WSCD2, YEATS2, ZBTB24, ZBTB46, ZBTB7A, ZBTB8A, ZC3H18, ZDHHC19, ZFHX3, ZFHX4, ZNF257, ZNF263, ZNF296, ZNF358, ZNF486, ZNF521, ZNF526, ZNF574, ZNF608, ZNF639, ZNF646, ZNF724, ZNF730, ZNF823, ZNRF3

Column: additional_file_7_(study_overlap)_ddaf160.xlsx-Overlap_autosomes_Up_Down-Unnamed_37
Genes (281): AASDHPPT, ABCC5, ABCD3, ABITRAM, ACAA2, ACADM, ADAMTS2, AGL, AKAP1, ALDH5A1, ALG14, AMPD2, AMZ1, ANK2, ANKRD29, ANO4, AP4B1, ARHGAP29, ASXL2, ATP1A3, ATP5PB, ATXN7L2, AUTS2, B4GALNT3, B4GALNT4, BCAS2, BPTF, BRIP1, BTBD8, C17orf58, C8orf88, CAMKK1, CAPZA1, CBLB, CBX1, CCDC18, CD302, CD58, CDC14A, CDC7, CDK14, CEP112, CEP152, CEPT1, CES4A, CHML, CLCC1, CNTN3, COIL, COL22A1, CSDE1, CSF1R, CTTNBP2, CYB561D1, CYP27C1, DBT, DCAF7, DCLK1, DDX20, DERL1, DIPK1A, DLX3, DNAAF4, DNTTIP2, DOCK10, DPH5, DPYD, DR1, DRAM2, DUS1L, DYNC2H1, EN1, ENPP5, EPHA4, EVI2A, EVI5, EVPL, EXTL2, EYA2, FABP4, FAP, FBXL7, FKBP11, FNBP1L, FRRS1, FSD1, FTSJ3, FYB1, GCLM, GDAP2, GLB1L2, GLI1, GLMN, GNA13, GNAI3, GNAL, GPSM2, GREB1L, GTF2B, GUCY2D, GVQW3, HACD4, HELZ, HERC1, HIPK1, HLTF, HMG20B, HOMER2, HOXD4, HPDL, HS2ST1, HS3ST3B1, HTRA3, INTS2, ITGA4, KANK4, KAT7, KBTBD3, KCNMB4, KDELR3, KIF16B, KIF5A, KLF12, KLHDC7B, KLHL3, LAMA1, LAMTOR5, LMBR1, LRATD1, LRIG2, LRRC8B, LRRC8C, LRRIQ1, LUZP2, MAN1A2, MAP3K2, MAP9, MED13, MEX3A, MGA, MGMT, MIPOL1, MLF1, MSANTD4, MTCL3, MTF2, MYADM, MYB, MYL9, NEFL, NEFM, NEO1, NID1, NIPSNAP3B, NOVA2, NRAS, NRG4, NTNG1, ODF2L, OGDHL, OPN3, ORAI2, OSBPL1A, P2RY1, PCSK5, PCTP, PDGFD, PDPN, PHTF1, PITX2, PKN2, PLEKHO1, PLXDC2, PNLIPRP3, PRKCA, PRKD1, PRPF38B, PRPSAP1, PRTG, PRUNE1, PSMA5, PTBP2, PTPRN, PYGO1, QNG1, QSER1, RAC3, RAP1A, RASL10B, RBM12B, RBMXL1, RDH16, REL, RFX7, RIPPLY3, RNF175, RNPC3, ROS1, RPAP2, RPS6KB1, RSAD1, RSBN1, RWDD3, SARS1, SASS6, SELENOF, SEMA6C, SH3GLB1, SHISA9, SHPRH, SIKE1, SIPA1L2, SLC16A10, SLC22A15, SLC26A11, SLC30A7, SLC35A3, SLC6A15, SLC71A1, SLITRK6, SNCA, SNTA1, SNX22, SNX7, SOX12, SPAG9, SPOCD1, SRGAP2C, ST6GALNAC3, ST7L, STRIP1, STXBP3, STXBP4, SULT1E1, TAF13, TAFA3, TANC2, TBC1D30, TBKBP1, TET1, TIAM2, TLCD4-RWDD3, TLK2, TLL1, TMED5, TMEM126B, TMEM167B, TNRC6C, TRIM33, TRIM37, TRIM45, TRIM6, TRMT13, TRPS1, TSNARE1, TTF2, TUB, TUBAL3, TUBD1, UBE3C, UGT8, UNC5C, UNK, UTP23, VANGL1, VAV3, WARS2, WDR45B, WDR47, WFDC2, ZEB2, ZFC3H1, ZHX3, ZNF354C, ZNF469, ZNF594, ZNF644, ZNF652, ZNF697, ZNF704, ZNF879

Column: additional_file_7_(study_overlap)_ddaf160.xlsx-Overlap_autosomes_Up_Down-Unnamed_38
Genes (1321): AACS, AAMP, AARS1, ABCA2, ABCA7, ABCC3, ABHD12, ABHD14A-ACY1, ABHD14B, ABHD4, ABHD8, ABTB1, ACAA1, ACADSB, ACAT1, ACBD4, ACO1, ACO2, ACOT2, ACP6, ACSS2, ACTA2, ACTR1B, ACY1, ADAM9, ADAMTSL1, ADAMTSL3, ADGRG1, ADI1, ADM, ADORA1, AGBL5, AIG1, AJUBA, AK1, AKT1S1, ALAD, ALDH18A1, ALDH2, ALDH3B1, ALDH4A1, ALDH6A1, ALDH7A1, ALDOA, ALPK2, AMOTL2, AMPD3, ANAPC16, ANKRD34A, ANO10, ANXA11, ANXA2, AP2S1, APEH, APH1B, APLP1, APLP2, APOBEC3C, APOBEC3F, APOL2, APOL6, APPBP2, APRT, ARAP1, ARAP2, AREL1, ARF4, ARF5, ARFGAP2, ARFGEF3, ARFIP2, ARHGAP26, ARHGEF18, ARHGEF25, ARHGEF37, ARL2, ARL2BP, ARL6IP4, ARL6IP5, ARL9, ARLN, ARNT2, ARPC1B, ARRB2, ARRDC3, ARVCF, ASAP1, ASCC1, ASL, ASPHD1, ASPHD2, ASRGL1, ATG13, ATOH8, ATP10A, ATP13A2, ATP1B1, ATP5F1A, ATP5MC2, ATP5MF, ATP5PO, ATP6V0A1, ATP6V0C, ATP6V0D1, ATP6V1A, ATP6V1B2, ATP6V1C1, ATP7B, ATP8A2, ATP8B1, ATPAF1, ATRNL1, ATXN10, B3GNT7, B4GALT1, B9D1, BABAM1, BABAM2, BAMBI, BANF1, BANK1, BBS1, BBS2, BCAS3, BCKDHA, BCKDHB, BCKDK, BCL2L1, BCL2L13, BCL3, BDH2, BFSP1, BHLHE41, BICC1, BLCAP, BMAL1, BMF, BMP4, BNC2, BNIP3, BNIP3L, BSG, BTBD2, BTF3, C12orf57, C1QTNF5, C22orf39, C2CD2, CA11, CA9, CADM4, CADPS2, CALCOCO1, CALD1, CALHM2, CAMSAP3, CAP2, CAPN1, CAPNS1, CAPS, CARNS1, CASP1, CASS4, CASTOR1, CBS, CCBE1, CCDC106, CCDC25, CCDC3, CCDC6, CCDC71L, CCDC85B, CCNDBP1, CCNG1, CCNI, CCNY, CCS, CD177, CD34, CD68, CDC42EP1, CDK18, CDK2AP2, CDKL2, CDKN1B, CDKN2B, CDRT4, CDV3, CEBPD, CEMIP, CES2, CFAP263, CFDP1, CFL1, CGNL1, CGREF1, CHCHD5, CHIC2, CHMP2A, CHMP3, CHMP4B, CHP1, CHST15, CHTOP, CIB2, CIC, CITED2, CKB, CLCN3, CLIC4, CLIP3, CMIP, CMTM3, CMTR1, CNDP2, CNN1, CNN2, CNN3, CNOT6, COASY, COL11A1, COL8A1, COL8A2, COLGALT2, COMMD7, COMMD9, COPB2, COPE, COPS6, COPZ1, COQ8B, CORO1A, CORO1B, CORO2B, COX4I1, COX5B, COX7C, CPA3, CPA4, CPM, CPNE7, CPT1C, CPT2, CRABP2, CRACDL, CREBL2, CREBRF, CREG1, CRIPT, CRPPA, CRTC1, CRYAB, CSDC2, CSRNP1, CTDSP2, CTSD, CTSH, CTSK, CUEDC2, CUL7, CXADR, CXCL16, CXXC5, CYB5D2, CYFIP2, CYLD, CYP1B1, CYP2U1, CYSTM1, DAAM2, DAP, DAPK1, DAPK2, DAPK3, DAZAP2, DBI, DBNDD1, DBNL, DCAF6, DCAF8, DCDC2, DCTN2, DDAH1, DDIT3, DDIT4, DDX19B, DDX41, DECR1, DENND1A, DENND2A, DENND2B, DENND2D, DENND3, DENND6B, DGLUCY, DHCR7, DIO2, DLG1, DLGAP4, DMGDH, DMKN, DMPK, DMTN, DNAJB2, DNAJB5, DNAJB6, DNAJC15, DNAJC4, DNAJC6, DNASE2, DNMT3A, DNPEP, DNPH1, DPH1, DPY19L3, DSTN, DTNB, DUSP1, EAPP, EARS2, ECHDC3, ECHS1, EDF1, EEF1A1, EEF1G, EFCAB14, EFEMP2, EFR3A, EIF3F, EIF3H, EIF4H, ELF1, ELL2, ELN, ELOB, ELOVL7, ENDOD1, ENO1, ENO2, EPB41, EPB41L1, EPN1, EPS8L2, ERAP1, ERBIN, ERG28, ERP29, ETFB, ETHE1, ETNK2, ETS2, EXOC4, EXT1, EXTL1, EYA4, F11R, FAAP100, FAAP20, FADS3, FAH, FAHD2A, FAHD2B, FAM107A, FAM107B, FAM131A, FAM131B, FAM131C, FAM162A, FAM229B, FAM241B, FAM8A1, FBLN7, FBXL16, FBXL20, FBXO25, FBXO32, FBXO33, FBXW4, FBXW8, FCGR2A, FCGRT, FCHSD2, FCMR, FDXR, FGGY, FHIP1A, FHL2, FHL3, FIBP, FIG4, FILIP1L, FIS1, FKBP1A, FKBP1B, FKBP5, FKBP8, FLOT2, FMN1, FN3K, FOS, FOSB, FOXN3, FOXO3, FOXP2, FOXS1, FRMD4A, FRMD6, FTL, FUCA1, FUOM, FUZ, FYCO1, G6PC3, GABARAP, GABARAPL1, GADD45B, GAL3ST4, GALK1, GALNT16, GAMT, GANAB, GAPDH, GARRE1, GAS6, GATB, GBGT1, GBP2, GCAT, GCHFR, GDF6, GFRA1, GHITM, GLDC, GLIS1, GLMP, GLT8D2, GLUL, GMDS, GMPR, GNAS, GOLPH3L, GPD1L, GPI, GPNMB, GPR176, GPR39, GPRC5A, GPT2, GPX1, GPX4, GRAMD2B, GRAMD4, GRHPR, GRIK5, GRIN2A, GRINA, GSE1, GSN, GSTA4, GSTK1, GSTM4, GSTP1, GSTZ1, GTF2IRD1, GYS1, HABP4, HADHB, HCFC1R1, HDAC3, HDAC5, HDDC3, HDHD2, HEBP1, HEBP2, HECW2, HERPUD1, HEXIM1, HIBADH, HIGD2A, HIP1R, HK1, HMG20A, HMGCL, HMGXB3, HNMT, HNRNPC, HOGA1, HOPX, HPCAL1, HPS1, HSBP1L1, HSD17B14, HSD17B4, HSPA5, HSPB2, HSPB6, HSPB7, HSPB8, HTR1D, IDH1, IDH2, IDH3B, IDI1, IDNK, IFI30, IFI35, IFITM10, IFITM2, IFITM3, IFNLR1, IGF1R, IGF2BP2, IL10RB, IL11, IL17RC, IL1RN, INAVA, ING4, INPP4B, INPP5B, INPP5J, INPP5K, INPPL1, INSIG1, INSIG2, IP6K2, IRAK1BP1, IRF2, IRF6, ISG15, ITGA3, ITGA7, ITGB4, ITGB8, ITM2C, IVD, JAK1, JMY, JPH2, JUND, JUP, KALRN, KCNAB2, KCNH3, KCNIP3, KCNK2, KCNK6, KCTD18, KCTD20, KCTD4, KDM3A, KDM4B, KHK, KIAA0319L, KIAA1191, KIF1C, KIF6, KLC4, KLF9, KLHDC8B, KLHL24, KLHL5, KMT2E, KREMEN1, KRT18, KRT7, KRT8, KRT80, KRT86, LACTB, LANCL2, LASP1, LDB3, LGALS1, LGALS8, LHPP, LHX2, LIF, LIMCH1, LIMD2, LIMK1, LIMK2, LLGL2, LMBRD1, LMO7, LMOD1, LMTK3, LOC102724023, LOC102724428, LOC112694756, LOC728392, LONP1, LOXL1, LOXL4, LPCAT2, LPCAT3, LPIN1, LRATD2, LRMDA, LRP10, LRRC2, LRRC42, LRRC61, LRRN1, LTA4H, LTBP2, LY75-CD302, LYRM9, LZTS1, LZTS2, MAF1, MAGI1, MAN2B2, MANF, MAP1LC3B, MAP2, MAP4, MAP4K2, MAP6, MAPK13, MAPK3, MAPKAPK3, MARCHF1, MARCHF9, MARK4, MATN2, MATN3, MBNL2, MBP, MCAM, MCCC1, MDGA1, MDH1, MDH2, ME1, ME3, MECR, MED16, MEF2A, MEF2D, MEGF8, MEGF9, MEIOC, MEIS1, METRN, MFRP, MFSD6, MGAT5B, MGST2, MGST3, MIA3, MIDN, MIER1, MINDY1, MITF, MMAB, MME, MMP24OS, MMUT, MN1, MNT, MOCS1, MOSPD3, MOV10, MPG, MPI, MRPL28, MRPL33, MRPS21, MRPS24, MRTFA, MSRB1, MSRB2, MT1E, MT1F, MT1M, MT1X, MT2A, MTA3, MTMR14, MVB12A, MXD4, MXI1, MYH9, MYL6, MYL6B, MYLK, MYLK2, MYO18A, MYO1C, MYO1E, MYO5B, MYO5C, MYOF, MYORG, MYRF, NAB2, NACAD, NADSYN1, NANS, NAP1L5, NAPA, NARF, NAT14, NATD1, NAXE, NBEAL1, NBR1, NCDN, NCKAP5L, NCKIPSD, NDFIP2, NDRG4, NDUFA11, NDUFA13, NDUFA8, NDUFAF3, NDUFB5, NDUFB8, NDUFS7, NEDD9, NEK9, NEXN, NFASC, NFKB1, NFKBIA, NFKBIE, NHERF1, NHERF2, NHSL3, NIPSNAP1, NLRP1, NMNAT3, NNMT, NNT, NOAZFP, NOP53, NOX4, NPAS1, NPC2, NPEPL1, NPEPPS, NPR3, NPRL3, NQO1, NR3C2, NRSN2, NSMF, NT5E, NTPCR, NUCB1, NUDT14, NUDT18, NUDT22, NUP210, NUPR1, NXN, OAZ1, OAZ2, OBSCN, OBSL1, OCEL1, OGFRL1, OLA1, OLFML2A, OPTN, ORAI3, OSBPL9, OVCA2, OXA1L, OXTR, P2RX4, P2RX6, P4HA1, PACSIN3, PAIP2, PALLD, PAOX, PAQR5, PARD6A, PARD6B, PARP14, PARP9, PARVA, PATJ, PAWR, PBXIP1, PC, PCBD1, PCBP4, PCCA, PCCB, PCED1B, PCGF5, PCYT2, PDCD4, PDE1A, PDE1C, PDE4DIP, PDE5A, PDGFB, PDGFC, PDGFRB, PDHB, PDK1, PDK2, PDLIM1, PDLIM7, PDZD7, PEF1, PEPD, PEX6, PFDN5, PFKFB3, PFKL, PGAM1, PGD, PGLS, PGM1, PGM5, PGPEP1, PGRMC2, PHB2, PHLDB1, PHPT1, PI4K2A, PICK1, PIK3C3, PIK3IP1, PINK1, PIP5K1A, PJA2, PKN1, PLAAT3, PLAAT4, PLBD2, PLCD1, PLCD3, PLEKHA4, PLEKHA7, PLEKHB1, PLEKHM2, PLK2, PLPP4, PLTP, PLXNB2, PML, PNKD, PNPLA2, PNPLA3, PNRC1, POLD4, POLR2E, POLR2L, POLR3GL, PPA2, PPARA, PPARD, PPCS, PPDPF, PPFIA4, PPL, PPP1CA, PPP1CB, PPP1R13L, PPP1R21, PPP1R3C, PPP1R7, PRCP, PRDX2, PRDX5, PRICKLE1, PROM2, PROS1, PRPF6, PRR13, PRR36, PRRG4, PRRT3, PSAP, PSD, PSG4, PSMA2, PSMB10, PSMB6, PTCH1, PTGR1, PTK2B, PTOV1, PTPN1, PTPN18, PWWP3A, PXDC1, PXDN, PYROXD2, QARS1, QKI, RAB10, RAB11FIP1, RAB13, RAB1B, RAB26, RAB30, RAB34, RAB38, RAB3IP, RAB5B, RAB7B, RAB8B, RABAC1, RACK1, RARA, RASAL2, RASD2, RASSF4, RBM14-RBM4, RBM4, RBP1, RCAN1, RDH10, RDH5, REEP2, RETREG3, RFNG, RFXANK, RGS3, RGS5, RGS9, RHBDD2, RHOD, RHOQ, RIMOC1, RNASEK, RNF10, RNF103, RNF103-CHMP3, RNF11, RNF115, RNF141, RNF144B, RNF185, RNF208, RNF38, RNF41, RNPEP, RNPEPL1, RPL10A, RPL11, RPL12, RPL13, RPL13A, RPL14, RPL15, RPL18, RPL18A, RPL19, RPL22, RPL23, RPL23A, RPL27A, RPL28, RPL29, RPL30, RPL31, RPL32, RPL37, RPL37A, RPL4, RPL8, RPLP0, RPLP2, RPS11, RPS14, RPS16, RPS19, RPS2, RPS23, RPS27, RPS27L, RPS3A, RPS5, RPS6KA2, RPS8, RPSA, RRAGA, RRAS, RTF2, RTN3, RUSC2, RUSF1, RWDD2A, S100A13, SAMD10, SAMD11, SBK1, SCAMP2, SCAND1, SCN5A, SCP2, SCRN2, SDC3, SDHC, SEC14L1, SEC14L2, SEC14L6, SECTM1, SELENOM, SELENON, SEMA3B, SEMA3F, SEPTIN4, SEPTIN5, SEPTIN9, SERINC1, SERINC2, SERP2, SERTAD1, SETX, SF3B6, SFRP1, SFXN2, SH2D4A, SH3BP4, SH3BP5, SHANK2, SHC2, SHFL, SHISA4, SHKBP1, SIDT2, SIRPA, SIX3, SKAP2, SKIC8, SKP1, SLC12A8, SLC1A4, SLC20A2, SLC25A1, SLC25A23, SLC25A3, SLC26A2, SLC27A1, SLC29A2, SLC2A1, SLC2A12, SLC2A3, SLC33A2, SLC35H1, SLC37A2, SLC38A2, SLC41A2, SLC48A1, SLC4A3, SLC4A4, SLC6A6, SLC7A14, SNAP23, SNCG, SND1, SNRPC, SNRPN, SNTB1, SNURF, SNX1, SNX17, SNX18, SNX2, SNX33, SOD1, SOD2, SOD3, SORBS2, SORD, SORT1, SPAG4, SPART, SPATA20, SPECC1, SPG21, SPINT1, SPINT2, SPMIP4, SPNS2, SPOP, SPP1, SPSB1, SQOR, SRC, SREBF1, SRP14, SSC5D, SSH1, SSH3, ST13, ST3GAL5, ST6GAL2, ST6GALNAC2, ST6GALNAC6, ST8SIA6, STAC, STAP2, STARD10, STARD4, STAT2, STAT6, STAU2, STEAP3, STK17B, STK40, STMN1, STON1, STX1B, STYXL1, SUCLG2, SUMO1, SUOX, SUSD1, SYDE2, SYNC, SYNGR2, SYNGR3, SYT11, SYT12, SYVN1, TADA3, TAF10, TAGLN2, TBC1D17, TBC1D22A, TBC1D23, TBCK, TBL1XR1, TBX18, TBX20, TCEA2, TCN2, TCP11L2, TEAD3, TECPR1, TES, TFDP2, TGFB1, TGFB2, TGM2, THBS3, THRA, THY1, TICAM1, TIMP2, TIMP3, TIRAP, TK2, TLE4, TLR3, TLX2, TM7SF2, TMEM120A, TMEM123, TMEM130, TMEM135, TMEM14B, TMEM150A, TMEM170B, TMEM198, TMEM219, TMEM25, TMEM255B, TMEM263, TMEM63B, TMEM8B, TMEM94, TMEM98, TMSB10, TMT1B, TNFAIP1, TNFRSF1B, TNFSF12-TNFSF13, TNFSF13, TNIP1, TNNT1, TNS1, TNS2, TNS3, TOLLIP, TOM1, TOM1L1, TP53, TP53INP1, TP53INP2, TPCN1, TPD52, TPD52L1, TPGS2, TPI1, TPM1, TPM2, TPP1, TPRG1L, TPST2, TPT1, TRA2A, TRAM1, TRAPPC1, TRAPPC5, TRAPPC9, TRIM2, TRIM21, TRIM22, TRIM62, TRIM8, TRIP6, TRMT112, TRPC4AP, TRPT1, TRUB2, TSC22D2, TSPAN10, TSPAN31, TSPYL1, TST, TTPAL, TUBA1A, TUFT1, TVP23C-CDRT4, TXN2, UBA52, UBA7, UBALD1, UBE2H, UBE2J1, UBE2L6, UBE3B, UBE4B, UBFD1, UBTD1, UBXN1, UBXN6, UCP2, UFC1, UGCG, ULK1, UQCC1, UQCC2, UQCR11, UQCRB, URGCP-MRPS24, UROD, UROS, USO1, USP2, USP20, USP33, USP4, USP53, VAMP5, VAT1, VEGFA, VEGFB, VGLL3, VPS35L, VPS39, VPS41, VPS51, VSTM2L, VTI1B, WARS1, WASHC2A, WASHC3, WBP1, WBP1L, WBP2, WDR1, WDR26, WDTC1, WFS1, WIPI1, WIPI2, WNK4, WWC1, WWP2, XBP1, XPNPEP1, XPO7, XRCC6, YIF1A, YIPF3, YPEL2, YPEL3, YPEL5, YWHAB, YWHAZ, ZBTB20, ZBTB44, ZC3H12A, ZC3H7B, ZDHHC4, ZDHHC7, ZER1, ZFHX2, ZFP36, ZFP90, ZFPL1, ZFYVE28, ZFYVE9, ZMAT2, ZMYM2, ZNF160, ZNF385A, ZNF429, ZNF467, ZNF503, ZNF513, ZNF518B, ZNF568, ZNF580, ZNF614, ZNF664, ZNF853, ZNF883, ZNRF1

Column: additional_file_7_(study_overlap)_ddaf160.xlsx-Overlap_autosomes_Up_Down-Downregulated_genes_1
Genes (324): AASS, ACKR3, ACOT11, ACSF2, ACSL3, ACTG1, ADAM22, ADARB1, ADCY9, ADGRL2, AHCY, AHCYL1, AK4, ALDH1B1, ANKEF1, ANXA6, AOX1, AP2M1, APBB1, ARF3, ARHGEF17, ARID5B, ARMC9, ARRB1, ARSI, AS3MT, ASNS, ATP13A3, ATP2A2, ATP6V0E2, ATP9A, ATR, AVPI1, AXL, BCAM, BCHE, BIN1, BIRC3, BLTP2, BOK, BRI3BP, BTN3A1, BTN3A2, C1orf198, CADM1, CALR, CARD10, CASKIN2, CAT, CBX2, CCDC80, CCDC85A, CCN1, CD101, CDC42EP3, CDH18, CELSR2, CERS4, CLTCL1, CMBL, COTL1, CRIM1, CSRP1, CTTNBP2NL, CXCR4, CYBRD1, CYRIA, DARS1, DCBLD1, DCTN1, DHCR24, DHX15, DHX40, DIRAS1, DNAJC12, DOCK2, DOK4, DRAM1, DTNA, DUSP3, DYRK2, DYSF, EED, EEF2, EEIG2, EFEMP1, EGR1, EIF3E, EIF3L, EIF4B, ELAVL2, ELOVL2, EPAS1, ERF, FADS2, FAM117A, FASN, FHDC1, FHOD3, FNDC10, FNIP2, FOSL2, FTH1, FYN, FZD2, FZD4, GALM, GALNT1, GALNT2, GAREM2, GBE1, GBP1, GDAP1, GET3, GFOD1, GNAI2, GNG12, GNPDA1, GNS, GPRC5C, GPRIN1, GPSM1, GRB7, GRN, GSDME, GSTM2, GTF2I, GXYLT2, H6PD, HADHA, HDAC11, HDAC9, HEG1, HK2, HPSE, HS1BP3, HSPA2, HSPB1, ICAM1, IER2, IFIH1, IL1R1, ITGB3, JDP2, JUNB, KCTD10, KIAA0930, KIF3C, KREMEN2, KYAT3, LAMP1, LBH, LCP1, LCP2, LDHB, LDLR, LFNG, LITAF, LMNB1, LRFN1, LRFN3, MACROH2A2, MAGI3, MAP2K3, MARCHF8, MCCC2, MCM3, MCM4, MED1, MEST, MFSD1, MINDY4, MKNK2, MLEC, MMP15, MMP2, MOXD1, MPP2, MR1, MRAS, MSC, MSMO1, MTMR4, MVP, MXRA7, MXRA8, MYD88, NAAA, NACC2, NAGPA, NAP1L1, NBEA, NDRG1, NDST1, NEFH, NEK6, NINJ1, NME4, NMU, NOTCH2, NUAK2, NUCLEOLIN, NUFIP2, ORMDL3, OXSR1, PABPC1, PAK2, PALD1, PALM, PALMD, PARD3B, PARP1, PARVB, PDLIM2, PEBP1, PHACTR2, PHGDH, PIK3CD, PKIG, PKM, PKP2, PLCE1, PLCG2, PLEKHA2, PLOD2, PM20D2, PNPO, PPM1H, PPP1R16B, PRKAR1B, PRKCH, PRR5, PRXL2A, PTBP3, PTGFRN, PTPN6, PTPRB, PYGL, QDPR, QPRT, RAB31, RARG, RASSF5, RHOF, RITA1, RPL27, RPL3, RPL5, RPS3, RPS6, RPSA2, RRP1B, RTN2, SACS, SALL2, SAMD5, SCAMP5, SCARB1, SCD, SCRN1, SDC1, SDC4, SEC22B, SEMA4G, SEMA6B, SERINC5, SHB, SHMT2, SLC16A3, SLC16A4, SLC29A4, SLC35F3, SLC40A1, SLC46A1, SLC5A3, SLC7A5, SLC7A8, SNF8, SQLE, SREBF2, SRF, SRSF3, STK38L, SUMF1, SUPT16H, SUPT4H1, SYNPO, TCF4, TCF7, TGM5, TIPARP, TKT, TLCD4, TLR6, TMEM54, TNFAIP2, TOMM34, TRAM2, TRANK1, TRPV3, TSC22D1, TSPAN15, TSPAN9, TSPO, TTYH2, TTYH3, UCHL1, VAC14, VANGL2, VDR, VSIR, VWA1, WDR3, WNT10B, WNT5B, WWC2, YARS1, ZFP36L2, ZMAT3, ZMIZ1, ZNF362, ZNF395, ZNF483, ZNF737

Column: additional_file_7_(study_overlap)_ddaf160.xlsx-Recurrent_Genes-Overlapping_genes
Genes (33): AP1S2, ASB9, BEX4, BGN, CDK16, CTPS2, CXorf38, DMD, EIF1AX, LOC101059915, MAGEB2, MAGED1, MED14, NHSL2, NXF3, OFD1, POF1B, RAB9A, RBBP7, REPS2, SAT1, SEPTIN6, SH2D1A, SLC9A7, STS, SYAP1, TCEAL8, TSC22D3, TXLNG, UBA1, USP9X, ZFP92, ZFX

Column: additional_file_10_(snps_for_fig_3)_ddaf160.xlsx-1_Raw_counts_per_SNV_Fig_3A-Unnamed_0
Genes (11): BCOR, CENPI, DDX3X, EIF1AX, EIF2S3, MED14, OTUD5, PIR, TRAPPC2, USP9X, ZFX

Column: additional_file_10_(snps_for_fig_3)_ddaf160.xlsx-2_Biallelic_SNVs-gene
Genes (6): DDX3X, EIF1AX, RBBP7, TRAPPC2, USP9X, ZFX

Column: additional_file_10_(snps_for_fig_3)_ddaf160.xlsx-3_Monoallelic_candidate_SNVs-gene
Genes (85): ABCD1, ACOT9, ACSL4, AIFM1, AMOT, ANOS1, APOO, APOOL, ARAF, ARSD, BCAP31, BGN, C1GALT1C1, CASK, CD99L2, CENPI, CHRDL1, CLCN4, DLG3, DOCK11, DYNLT3, EBP, EDA2R, EIF2S3, FAM199X, FTSJ1, FUNDC1, GPR143, GSPT2, HAUS7, HCCS, HMGB3, IDH3G, IL13RA1, KLHL15, KLHL4, LDOC1, LONRF3, MAGED1, MAGED2, MAMLD1, MBTPS2, MORF4L2, MSN, MTMR1, NXT2, OPHN1, OTUD5, PCDH11X, PCSK1N, PHF6, PIM2, PLS3, PRDX4, PRKX, PRPS2, RBMX, RPS6KA3, RTL8B, SAT1, SCML2, SH3BGRL, SLC16A2, SLC25A5, SLC35A2, SLC9A7, SMIM10, SMS, SRPX, SSR4, SYN1, TAB3, TBL1X, TIMM17B, TMSB4X, TXLNG, USP11, VBP1, VMA21, WWC3, ZBTB33, ZNF185, ZNF275, ZNF280C, ZNF674
